Source: Rummagene, which extracts columns of genes from supplementary tables. Genes are given as human symbols even where the study used another organism, and not in the table's order.

Genes (22): FCGR2B, CD19, PIK3CG, RORA, CXCR4, CSF2RB, PLCG2, PDK1, HLA-DOB, C3, ANXA6, RAC2, ICAM2, IL10RA, CD79A, IL2RG, BMP6, NPR3, TNFRSF17, CD14, IL16, PNOC
Column: Table_1.DOCX-0-DEMGs
Caption: Database and Analysis Portal (Immport)2, which contains 1233 immune-related genes (Bhattacharya et al., 2014; **Supplementary Table S1**)  Immune related lncRNA between periodontitis and health  Click here for additional data file

Genes (516): GNLY, NPL, RGS1, MACF1, BST1, IL5RA, GIPR, RIPOR2, SMPDL3B, CTSW, CLEC7A, ZNF442, ZNF165, GSTT1, IRF8, DSC1, CD1D, TBX21, BRSK2, CD96, P2RX5, H2AC8, MAP3K13, ADGRE2, STEAP4, PADI4, CPA3, EPB41, CXCR2, BHLHE41, TRIB2, CLEC2D, ORC1, NMBR, DUSP2, TSHR, EFNA5, GZMH, EAF2, CLEC4A, CMA1, CXCR5, MGAM, CD28, GPC4, BARX2, CSF3R, RALGPS2, CDA, ANGPT4, ITK, CCL20, HSPA6, PTGER2, ASGR2, DPEP2, ALOX5, ST6GALNAC4, LST1, CDK6, GPR25, CR2, RAB27B, CCR6, LILRA3, CCL18, LAT, COL8A2, ELANE, ETS1, FCRL2, ADGRE1, CD160, KYNU, CD3G, CCR10, KLRB1, RASGRP2, DGKA, HPSE, CD1B, RENBP, P2RY2, AMPD1, CD3E, IL3, LTB, CD79B, ATP8B4, P2RY14, CD3D, RCAN3, DCSTAMP, PTPRCAP, QPCT, TGM5, STAP1, FCN1, TYR, CCL8, NPIPB15, PLEKHG3, TEC, KIR3DL2, PMCH, IL9, TRPM4, LTA, BCL2A1, TNIP3, CD86, PVRIG, APOBEC3G, MS4A3, CCL4, AIM2, LAG3, LAMP3, C5AR1, SMPD3, TXK, LIME1, EPN2, NIPSNAP3B, KLRF1, PPFIBP1, BTNL8, CCR2, ZBP1, IL7, CD80, MMP9, REPS2, SLC12A1, CD1E, GAL3ST4, HHEX, RASSF4, DENND5B, SERGEF, APOL3, CXCL13, MSC, MAP4K2, ADAMDEC1, GASK1B, CD6, ANKRD55, CXCR6, CCND2, RASGRP3, CYP27A1, FCER1A, ZNF324, P2RY10, NR4A3, AZU1, CCDC102B, PAX7, CCR7, IL1B, NCF2, CTSG, NOX3, PLCH2, CD38, TMEM255A, CCL1, BIRC3, NFE2, FRK, TREML2, MANEA, HNMT, LILRA2, SCN9A, CD247, TNFRSF4, HPGDS, ZFP36L2, PTGIR, DHRS11, GRAP2, VNN2, CXCL3, MS4A1, APOBEC3A, CDH12, TTC38, RYR1, CLIC2, MYB, SIRPG, PDK1, CMKLR2, CCL5, KLRG1, CD72, CD27, S100A12, ZNF222, MMP25, ALOX15, KLRK1, PDCD1LG2, APOL6, HESX1, ZNF286A, CAMP, GGT5, CD209, SAMSN1, NME8, UPK3A, BFSP1, VILL, C1orf54, IL17A, SLC12A8, FCGR2B, TCL1A, CCL19, CD1A, MICAL3, FASLG, CCL23, CHI3L1, MARCO, SLCO5A1, ST8SIA1, NCOR2, DACH1, ICOS, KCNG2, IL18RAP, C5AR2, ETV3, IL7R, SELL, GZMB, CD70, MXD1, IDO1, CD4, CST7, ACP5, KLRD1, NTRK1, CEACAM3, KCNA3, CCL22, HLA-DQA1, ICA1, TREM1, TRPM6, CD37, PBXIP1, SKAP1, MAST1, ADGRE3, IL4R, DEPDC5, HLA-DOB, S1PR5, SLC15A3, KIR2DL1, IL21, CD8B, GYPE, KLRC4, BEND5, SLC7A10, PCDHA5, CSF2, HRH1, FCMR, MAP9, TRAF4, PTGDR, CRISP3, RSAD2, PLA1A, SPIB, TREM2, CLEC10A, LAIR2, GFI1, WNT7A, SH2D1A, NCR3, ACHE, KIR2DS4, GNG7, FOSB, CEMP1, LY9, GPR171, CASP5, CD7, CCR3, IFNG, TNFRSF13B, PASK, MMP12, CXCR1, TNFAIP6, IFNA10, CHST7, PTPRG, FLVCR2, REN, PAQR5, PPBP, DHX58, BANK1, PRF1, ADAMTS3, CTLA4, MAK, EPHA1, CXCL11, PLEKHF1, CDC25A, ZBTB32, CD69, IL2RA, CCR5, COLQ, CD22, FCER2, FAM124B, SP140, IL4, CD2, TNFSF14, MAP4K1, TCF7, CRTAM, SLAMF8, PSG2, ACAP1, SIGLEC1, RRP9, RPL10L, GZMK, FPR1, TEP1, LEF1, FCGR3B, LILRB2, ZBTB10, MROH7, FPR3, TLR7, NKG7, EBI3, RNASE2, HAL, IGSF6, GPR19, ASGR1, SEC31B, RUBCNL, CD68, FLT3LG, TRAT1, CDHR1, NTN3, CCL14, P2RY13, CD79A, C3AR1, CHI3L2, PGLYRP1, FBXL8, HCK, VNN1, PNOC, CFP, CD244, UGT1A8, CSF1, IL5, HTR2B, SPOCK2, LCK, CLC, SLC2A6, CXCL10, ADRB2, GPR18, PRR5L, CD40, FRMD4A, PRG2, CD180, PGGHG, HDC, ABCB4, IL12B, MAN1A1, ARRB1, BACH2, DPP4, TNFRSF11A, PDE6C, CD40LG, TPSAB1, IL26, CD300A, ADAM28, OSM, CRYBB1, GPR65, IL33R, KIRREL1, INKA2, BLK, LY86, RASA3, KLRC3, BCL7A, ZNF135, CXCL9, CHST15, IL1A, TOP6BL, ABCB9, VPREB3, PKD2L2, IRAG2, RNASE6, MBL2, MEP1A, CD33, SSX1, MS4A2, ARHGAP22, NPAS1, LILRA4, RGS13, SOCS1, MAGEA11, HIC1, CD19, ST3GAL6, CD8A, FZD2, FFAR2, SIK1, UBASH3A, RRP12, AIF1, AQP9, TLR2, LHCGR, LTC4S, CD5, SPAG4, CD1C, TLR8, MS4A6A, CEACAM8, IL12RB2, PIK3IP1, PLA2G7, FRMD8, ADGRG3, CYP27B1, PDCD1, MZB1, RADX, GZMA, SLAMF1, EGR2, KIR2DL4, IL2RB, TMEM156, GALR1, P2RX1, DAPK2, CCL13, CCL7, FAM174B, TNFRSF10C, MNDA, SIT1, DEFA4, WNT5B, BPI, HK3, SKA1, CCL17, FES, CXCL5, BRAF, GZMM, ZAP70, NAALADL1, HOXA1, FOXP3, BCL11B, IFI44L, MEFV, STXBP6, FPR2, TNFRSF17, CA8, NLRP3, NOD2, BMP2K, GPR183, UGT2B17, CREB5, FZD3, IL18R1
Column: Table_2.XLSX-Sheet1-Gene_symbol
Caption: validated leukocyte gene signature matrix containing 547 genes and 22 human immune cell subpopulations (**Supplementary Table S2**)  Gene signature matrix in 22 human immune cell subpopulations  Click here for additional data file

Paper: PMC7199422
